Paper: PMC5093217
Gene lists read by software from the paper's tables and supplementary files (Rummagene). Names were converted to human gene symbols, whatever the organism studied; row order is not kept.

Column: 10439_2016_Article_1601.nxml--Gene
Caption: Real-time PCR was used to identify the differential expression of CD68, CCR7 and CD**1**  Specifications of the primers usedGAPDHIL-1αTNF-αIL-10CD68CD163CCR7
Genes (5): CCR7, CD163, CD68, GAPDH, IL10
